Paper: PMC9160306
Source: Rummagene, which extracts columns of genes from supplementary tables. Genes are given as human symbols even where the study used another organism, and not in the table's order.

Column: Data_Sheet_1.docx-0-Antigen
Caption: Technologies, China was used for counterstaining nuclei. The used primary antibodies are listed in **Supplementary Table S1**  Click here for additional data file
Genes (10): PAX2, VSX2, RLBP1, PAX6, CRX, VIM, SOX9, GFAP, NES, SOX1
